Gene lists read by software from the paper's tables and supplementary files (Rummagene). Names were converted to human gene symbols, whatever the organism studied; row order is not kept.

Genes (5): JAK2, PTGS2, IRF1, STAT1, CD274
Column: IJMS-49-88.nxml-Table_3-Parameters

Paper: PMC10862106
